Paper: PMC13670593
Gene lists read by software from the paper's tables and supplementary files (Rummagene). Names were converted to human gene symbols, whatever the organism studied; row order is not kept.

Column: 12865_2026_878_MOESM1_ESM.docx-0-Molecule
Genes (10): CD86 CLOCK DKK3 EMP2 GAPDH MRC1 P2RY1 RORA SPARCL1 TAOK1
